Paper: PMC12478131
Source: Rummagene, which extracts columns of genes from supplementary tables. Genes are given as human symbols even where the study used another organism, and not in the table's order.

Column: main.nxml-Table_9-Gene
Genes (5): EGFR, KRAS, TP53, PIK3CA, CDKN2A
